Paper: PMC10185704
Source: Rummagene, which extracts columns of genes from supplementary tables. Genes are given as human symbols even where the study used another organism, and not in the table's order.

Column: main.nxml--Target
Genes (5): DMD DMPK GAPDH HPRT1 MBNL1

Column: mmc4.xlsx-DMPK_locus_and_splicing_factors-Unnamed_0
Caption: of the expression difference. Gene names of some extreme examples are indicated (see also **Table S3**)  Table S3. Expression changes of (CUG)n- and (CAG)n-containing transcripts induced by repeat-targeting ASOs
Genes (7): CELF1 DMPK DMWD MBNL1 MBNL2 MBNL3 SIX5

Column: mmc4.xlsx-CUG_transcripts-Unnamed_1
Genes (61): ACP4 ADAMTS8 ALPP AR ASTN2 BPGM BRI3BP BZW2 CASK CD93 CHRNA3 CNDP1 CNPY3 COL5A1 CTSA CYP21A2 CYRIB DCHS1 DMPK E2F4 EIF2AK3 GDF10 GFAP GHDC GRM3 HTRA1 JPH3 KCNK12 LDLRAD4 LRP5 LRP8 LTBP3 MAP3K4 MEF2A MLEC MLLT3 MZB1 NAAA NALF2 NEU1 NOTCH4 OTUD4 PAPSS2 PASD1 PDCD1 PTH2 QSOX1 RBM23 RPL14 SCUBE2 SIGLEC8 SIX1 SMO SORCS2 SRPX TCF4 TM9SF3 TMEM59L TWNK ZEB1 ZNF395

Column: mmc5.xlsx-Table_S4-Symbol
Caption: DMPK gapmer and of DMD exon 78 by the repeat blocker (p < 0.05; **Table S4**)  Table S4. DM1-associated alternative splicing events that were altered by treatment with ASOs or different between C25 and DM11 myoblastsA cutoff of p < 0.05 for at least one of the comparisons was used. Also listed are counts, percent spliced in (PSI) and the direction of the change for each comparison
Genes (164): ABCB8 ABCD4 ABI3BP ABLIM1 ABLIM3 ACTN4 ADAM15 ADD3 ADGRG6 AFDN AHI1 AKAP11 ALPK3 ANK2 ANXA2 APC ARHGAP17 ARHGAP33 ARHGAP4 ARHGEF10L ATP2A1 ATXN7 BAIAP2 BICRA BIN1 BLTP1 BPTF CACNA1C CAMK2G CASP3 CAST CLASP1 CLCC1 CLSTN1 COA1 COL13A1 COL25A1 COL6A3 COMTD1 CPEB3 CPNE7 CRTC1 DAPK2 DEDD DMD DST ENAH FASTK FAT1 FGFR1 FLNB FMNL3 FN1 FOXM1 GOLGA2 GSN HP1BP3 INF2 ITGA6 ITGA7 JAG2 KCTD17 KIF13A KIFC3 KLC1 KRABD3 LAMA2 LPAR1 LPIN3 LRRC23 MACROH2A1 MAP2K7 MAP3K4 MAP4K4 MBNL1 MBNL2 MEF2A MEF2D MELK MFF MGRN1 MICAL2 MIPOL1 MLST8 MTA1 MTSS2 MXRA7 MYO1B MYO5A NAA60 NAAA NAV2 NBPF15 NCOR2 NDUFV3 NEK1 NEXN NF2 NFIX NRCAM NUMA1 OBSCN OGA PABIR2 PABPC4 PALM PCM1 PDE4DIP PEX5 PFKM PHKB PHLDB3 PITX2 PKP4 PLD3 PLEKHA1 PLEKHA4 PLEKHM2 PLPP1 PPFIA4 PPP6R3 PRICKLE4 PRUNE2 PSME3IP1 PYROXD2 RAB11FIP5 RBIS RTN2 SCN5A SEC31A SLC3A2 SLMAP SMARCA1 SNX19 SOS1 SPAG4 SPAG9 SPTAN1 STEAP3 SYNE1 TCF7L2 TEAD1 THEM4 TPM1 TPM2 TRIP12 TRPM4 TSC22D4 TTN TUFT1 UBE2D3 UQCRH VEGFA WNK1 ZDHHC7 ZFAND6 ZFYVE21 ZMAT3 ZNF239 ZNF33B ZNF417 ZNF429 ZNF573 ZNF74

Column: mmc3.xlsx-Repeat_gapmer-Symbol
Caption: the control group (|log2-fold change| ≥ 1 and probability ≥ 0.8; Tables 4 and **S2**)  Table S2. List of genes that were differentially expressed (|log2-fold change| > 1 and probability ≥ 0.8) in cells treated with ASOs compared with the control group, and in untreated C25 unaffected control cells vs. untreated DM11 myoblasts
Genes (1216): A4GALT AATF ABCA1 ABCA4 ABCA7 ABCB9 ABCD4 ABHD15 ABTB1 ACACA ACBD4 ACER2 ACSF3 ACTA2 ACTMAP ACY1 ADAM10 ADAM12 ADAMTS14 ADAMTS2 ADAMTS4 ADAMTS6 ADAP1 ADAT3 ADCK2 ADCY8 ADGRA2 ADGRG2 AEN AFDN AFG1L AGAP1 AGTRAP AKAP6 ALCAM ALDH1L2 ALPK3 ALS2 AMACR AMBRA1 AMH AMIGO3 ANK2 ANK3 ANKHD1 ANKRA2 ANKRD24 ANKRD42 ANLN ANXA4 AP1G2 APC APLN APOBEC3B APOL1 APOL3 AQP1 ARC ARFGAP2 ARHGAP11A ARHGAP26 ARHGAP35 ARID5B ARL4C ARMC12 ARNT2 ARRDC1 ARRDC2 ARSB ARSD ARVCF ASDURF ASF1B ASNSD1 ASPM ASXL2 ATAD2 ATAD5 ATF3 ATG10 ATL1 ATL2 ATOSB ATP11A ATP1A2 ATP1A3 ATP2A1 ATP2A3 ATP6V0E2 ATP6V1A ATP6V1E2 ATRNL1 AUNIP AURKB AVEN AVIL AVPI1 BABAM2 BATF2 BAZ2A BBC3 BBOF1 BCL2L11 BCR BDKRB1 BEND5 BEST1 BEST3 BEX2 BFSP1 BHLHE41 BIN1 BIRC3 BIRC5 BLVRB BMAL2 BMF BMP4 BMP6 BORCS8-MEF2B BRCA1 BRI3BP BRPF3 BST2 BTBD10 BTBD19 BTBD9 BTG2 BTN3A3 BUB1 BUB1B BZW2 C11orf52 C11orf71 C12orf76 C16orf46 C16orf95 C19orf33 C19orf73 C1QTNF12 C1R C1RL C1S C21orf58 C2orf81 C2orf92 C3orf62 C8orf34 C8orf44-SGK3 CA11 CA9 CACNB1 CACUL1 CALCRL CAMK2G CAMKK1 CAMKMT CAPG CAPS CARD9 CASK CASP9 CASTOR1 CAT CAVIN4 CBLN3 CCDC121 CCDC142 CCDC150 CCDC24 CCDC3 CCDC32 CCDC40 CCDC51 CCDC91 CCL20 CCL26 CCNA2 CCNB1 CCNB2 CCNG1 CD27 CD34 CD40 CD79A CDA CDC20 CDC25C CDC45 CDC6 CDCA3 CDCA5 CDCA7 CDCA8 CDH13 CDH4 CDK1 CDK14 CDK15 CDKAL1 CDKL1 CDKN1A CDKN1C CDKN2B CDKN3 CDO1 CENPA CENPE CENPF CENPH CENPI CENPK CENPM CENPU CENPV CENPW CEP126 CEP128 CEP152 CEP19 CEP55 CEP72 CEP83 CETP CFAP119 CFAP184 CFAP210 CFAP418 CFAP57 CFB CGB8 CHAF1B CHM CHRNB1 CHST11 CIART CIPC CKAP2L CLBA1 CLDN15 CLDN7 CLIC3 CLMB CLMP CLSTN3 CLU CMBL CMSS1 CMTM4 CNNM2 CNTF COMTD1 CORO1A CORO2B COXFA4L2 CPA4 CPAP CPEB1 CPEB2 CPLANE2 CPM CPNE8 CPQ CPT1B CRACR2A CREB3L4 CREBRF CRIP1 CRIP2 CSF1R CSF2 CSNK1G3 CTBP2 CTNNAL1 CTNNBL1 CTRB2 CTRL CTSA CUL2 CXCL2 CYB5B CYFIP2 CYP27A1 CYP2E1 CYRIA DAAM2 DACT3 DAGLA DBP DCHS1 DDB2 DDI2 DDIT3 DDX54 DEDD2 DEGS1 DENND11 DEPDC1 DEPDC1B DEPP1 DGCR2 DGKI DHRS12 DHRS2 DHRSX DHX58 DIAPH3 DLGAP5 DLX2 DMBT1 DMKN DMPK DMWD DMXL2 DNAAF19 DNAAF8 DNAH1 DNAJA3 DNAJB9 DNAJC28 DNAJC6 DOCK1 DOCK2 DOCK3 DOCK4 DOCK9 DOT1L DPP4 DRAM1 DRC10 DTL DUSP19 DUSP8 DYM DYRK1B DYRK3 DYSF EEF1AKMT4 EEIG1 EFNA3 EGFL8 EIF3CL EIF4EBP3 ELAVL2 ELF1 ELOVL6 ENOSF1 ENOX1 EPB41L5 EPHB3 EPS8L2 ERCC6L ESCO2 EVA1C EVC2 EVL EXD3 EXO1 EXOC6B EXOSC8 EXT2 EZH2 F13A1 F3 FABP4 FAM107B FAM111B FAM120B FAM135A FAM167B FAM24B FAM53A FAM86B1 FANCD2 FANCI FANCL FARS2 FAS FAXDC2 FBXL17 FBXL7 FBXO11 FBXO3 FBXO32 FBXW8 FCER1G FCHSD2 FDX1 FDXR FGD1 FGD6 FGF18 FGFR3 FGFR4 FHOD1 FKBP1B FKBP5 FLACC1 FLG FLT4 FLVCR2 FLYWCH1 FNDC10 FOLR3 FOXD4L1 FOXH1 FOXM1 FOXN1 FOXO1 FPR1 FRAT1 FRAT2 FRMPD4 FST FTL G2E3 GABARAPL1 GABBR1 GAL3ST4 GALNT5 GAS1 GCHFR GCLC GDAP1 GDF15 GDF9 GDI2 GDPD3 GDPD5 GEM GFRA1 GINS1 GINS2 GINS4 GJD2 GJD3 GLCCI1 GLCE GLG1 GLI1 GLI2 GLI4 GLIS2 GLRB GMCL1 GNA12 GNPDA1 GOLGA1 GORAB GPALPP1 GPC6 GPHN GPNMB GPR157 GPR3 GPX3 GREB1L GRK5 GTSE1 GUCY1B1 GYG2 H2AC25 H2AC6 H2BC12 H2BC15 H2BC21 H2BC5 H4C14 H4C15 HAS2 HBP1 HBS1L HCFC1R1 HCST HDAC4 HDAC5 HDHD3 HELLS HEXIM2 HHAT HIBADH HJURP HMGXB3 HMOX1 HOMER2 HOXA11 HOXC13 HRCT1 HS1BP3 HSBP1L1 HSF2BP HSPA1A HSPA1B HSPA1L HSPA4L HSPB6 HSPB8 HTRA1 HTRA3 ICAM1 ICAM5 IDH1 IFI27 IFNE IFT54 IFTAP IGFBP3 IGFBPL1 IL11 IL1R2 IL1RAP IL6 IL6R ILF3 IMMP1L INHBB INHBE INKA2 INPP4A INSC INSYN2A INTS1 INTS6L IP6K2 IQGAP1 IQGAP3 IRAK2 IRF7 ISG20 ISLR ITGA6 ITGAM ITGB5 ITGB6 ITPKC ITPR1 ITSN1 JAM2 JDP2 JMY JUP KANK1 KANSL1L KATNAL2 KATNB1 KAZALD1 KCNB1 KCNJ2 KCNMA1 KCNN3 KCNN4 KCNQ5 KDM4C KDM6B KIAA1217 KIAA1549 KIAA1549L KIF13A KIF14 KIF15 KIF17 KIF18B KIF20A KIF22 KIF23 KIF2C KIF4A KIFC2 KLF11 KLHDC4 KLHL21 KLHL23 KLHL24 KLHL29 KLHL30 KLLN KNL1 KNOP1 KRABD2 KRT17 KRT81 L3MBTL3 LACTB2 LAMB3 LARGE1 LCA5L LDAH LGALS9 LHFPL6 LHPP LIAT1 LMNB1 LMO4 LNP1 LNPEP LNX2 LOC102724594 LONRF1 LPAR2 LPP LRP5 LRRC28 LRRC37B LRRC46 LRRC59 LRRC73 LSS LTBP1 LTBP3 LY6G5C LYG1 LYSET MAF MALT1 MAMLD1 MAMSTR MAN1A1 MANBA MANBAL MAP3K12 MAP3K20 MAP4K3 MAPK1 MAPK3 MAPKBP1 MARCHF5 MARCHF8 MATN3 MBD5 MBLAC1 MBNL1 MBNL2 MCM10 MCM5 MCU MDM2 MED27 MEF2B METTL15 MGLL MICA MICAL2 MICAL3 MID2 MIIP MKI67 MKNK2 MLEC MLKL MLLT3 MMP17 MMS19 MNAT1 MND1 MOB3C MPP2 MPZ MRAS MRPS9 MSANTD3-TMEFF1 MSRA MSS51 MSTN MTHFR MTHFS MUC12 MVB12B MXD3 MXD4 MXRA5 MYBL1 MYBL2 MYBPH MYH7B MYLIP MYO18A MYO1B MYOD1 MYOZ2 NAA25 NATD1 NBEAL2 NCAM1 NCAPG NCR3LG1 NDRG4 NDUFA10 NDUFA6 NECTIN1 NECTIN4 NEIL3 NEK2 NEK8 NETO2 NEU1 NFKB2 NFKBIA NGFR NICOL1 NINJ1 NIPAL2 NIPBL NLK NLRP1 NME7 NMNAT2 NOL4L NOXO1 NPAS2 NPC2 NPIPB6 NPTN NPTX2 NR1D1 NR1D2 NR4A1 NR4A2 NR4A3 NRG1 NRGN NRROS NSMCE2 NT5C1B-RDH14 NUDT6 NUF2 NUMB NUPR1 NUSAP1 OAS1 ODAD1 ODAD4 OLFML2B ORAI3 OSBPL6 OSGIN1 OTUD3 OTUD4 P3H2 PABPC4 PAK4 PANO1 PAPLN PAPSS2 PARD6A PARP16 PATL2 PBK PBXIP1 PCCA PCDHB8 PCDHGB7 PCSK4 PDE4B PDE4D PDIA5 PDK3 PDK4 PDS5A PDZD7 PDZRN3 PEMT PER1 PER3 PGAP1 PGAP6 PHACTR1 PHF11 PHYH PHYHIP PIERCE1 PIGB PIH1D2 PIK3IP1 PIK3R1 PIM1 PIM3 PIMREG PIP4K2C PITPNM3 PKMYT1 PKNOX2 PLA2G4C PLA2R1 PLAAT4 PLB1 PLCB4 PLCD3 PLCXD2 PLD1 PLD2 PLEKHB2 PLEKHF1 PLEKHG4 PLEKHH3 PLEKHN1 PLK1 PLK3 PLK4 PLPP6 PLXNA1 PNRC1 POC1A PODNL1 POLE2 POLQ POLR2A POMT2 POPDC2 POU3F1 PPARA PPIC PPIL6 PPM1D PPP1R3D PPP2R2B PPP2R5C PPP6R3 PPT2 PRC1 PRDM11 PREPL PREX1 PRICKLE2 PRIM2 PRKACA PRKAR1B PRKCA PRKCSH PRKG1 PROCR PRR11 PRRT1 PRRT2 PSCA PSTPIP1 PTCH2 PTCHD4 PTGES PTGFRN PTGIR PTH1R PTPN14 PTPRH PTPRJ PTPRM PTTG1 PTX3 PUDP PWP2 PWWP2B PYCARD QPCT QSOX1 RAB10 RAB15 RAB28 RAB29 RAB36 RAB3D RAB40A RAB7B RAB9A RAD50 RAD51 RAD51AP1 RAD51B RAD54L RAET1E RAI1 RALA RAP1GAP2 RAPH1 RARB RASSF7 RBCK1 RBM23 RELL2 REV3L RFC3 RFLNA RFTN2 RGL2 RGMB RHBDD2 RHBDF2 RHOT1 RMND5A RNF169 RNF215 RNF24 RNF44 ROBO4 ROM1 RPGR RPL14 RPL22L1 RPS6KA5 RPTN RRAD RRAGC RRAS2 RRM2 RTF2 RTN4R RUNX2 S100A1 S100A3 S100A4 SAA1 SACK1D SAMD15 SAPCD2 SARM1 SASS6 SAT1 SBK2 SBK3 SCG2 SCG5 SCNN1A SCNN1D SCO2 SCRN3 SCUBE2 SCX SDK1 SEC14L2 SEMA3A SEMA3B SEMA3C SEMA5A SEMA6C SERPINF2 SERPINI1 SESN2 SESTD1 SETD1B SETDB2 SFXN5 SGCD SGO1 SGO2 SH2D5 SH3KBP1 SH3TC1 SHANK1 SHCBP1 SHD SHKBP1 SIK1 SIX5 SKA1 SLC12A6 SLC12A8 SLC12A9 SLC16A13 SLC16A2 SLC16A5 SLC17A5 SLC17A7 SLC19A1 SLC22A14 SLC25A22 SLC25A25 SLC25A34 SLC25A35 SLC25A45 SLC27A1 SLC2A13 SLC2A5 SLC30A1 SLC35B3 SLC46A3 SLC48A1 SLC67A1 SLC6A15 SLC7A8 SLC8A3 SLC9A7 SLCO3A1 SLFN5 SLX4IP SMARCA1 SMARCAL1 SMIM14 SMO SMPD2 SMPX SMYD3 SNCG SNX24 SOCS1 SORCS2 SOX4 SPATA18 SPATA4 SPC24 SPC25 SPON1 SPTAN1 SQOR SRBD1 SRP54 SRPX ST3GAL1 ST3GAL2 ST3GAL3 ST7 ST8SIA4 STAM STAP2 STAT5A STAT6 STEAP3 STK32B STK32C STPG4 STRIP1 STX3 STXBP6 SUGCT SULT1A4 SUSD2 SWSAP1 SYCE2 SYNE2 SYNPO SYNRG SYT14 SYT7 TACC3 TAF4 TAFA5 TAMALIN TANGO6 TAPBPL TAS2R50 TBC1D22B TBCD TBX3 TCF19 TCHH TCN2 TDP1 TEDC2 TEF TENM3 TEX29 TFEB TGFB1 THBS3 THRB TIAM1 TIMP4 TJP2 TK1 TLCD1 TLE1 TLN2 TM4SF19 TM9SF3 TMCC1 TMEFF1 TMEFF2 TMEM108 TMEM135 TMEM143 TMEM158 TMEM181 TMEM192 TMEM217 TMEM253 TMEM265 TMEM267 TMEM38A TMEM44 TMEM59L TMEM80 TMEM86A TMEM88 TMSB15A TMT1A TNC TNFAIP3 TNFRSF14 TNFSF13B TNNC1 TNNC2 TNNT2 TNS4 TOM1 TOM1L2 TOP2A TOP3A TP53I3 TP53INP1 TP53INP2 TP53TG3D TPCN1 TPPP3 TRAPPC6A TRAPPC9 TREX1 TRIB1 TRIM29 TRIM3 TRIM35 TRIM37 TRIM39 TRIM63 TRIM66 TRIP13 TRNP1 TROAP TRPM3 TSC22D3 TSC22D4 TSEN2 TSPAN1 TSPAN10 TSPAN5 TTC13 TTC21A TTC7A TTK TTLL5 TUBGCP3 UAP1L1 UBAC2 UBASH3B UBE2C UBE2E3 UBE2K UBE2W UBE3A UCK2 UCN2 UFSP1 UHRF1 ULK1 UNC13D UNK USP34 USP35 UTP25 VARS2 VASH2 VAT1 VAV2 VGLL4 VILL VPS33A VSIG10L WBP2 WDR20 WDR25 WDR76 WDR81 WFDC3 WHAMM WHRN WIPI1 WNT5B WNT9A WWOX XIRP2 XPC XRCC1 XRCC2 XYLT1 YDJC YES1 YIF1B YIPF6 YPEL2 YPEL3 YPEL4 ZBTB20 ZBTB33 ZC3H12A ZCCHC24 ZCWPW1 ZER1 ZFHX2 ZHX2 ZIC4 ZNF205 ZNF219 ZNF222 ZNF277 ZNF296 ZNF319 ZNF33B ZNF395 ZNF442 ZNF446 ZNF468 ZNF525 ZNF532 ZNF552 ZNF561 ZNF618 ZNF688 ZNF705G ZNF763 ZNF771 ZNF774 ZNF786 ZNF79 ZNF844 ZNF853 ZPLD1 ZSCAN16 ZSCAN18 ZSCAN31 ZWINT

Column: mmc3.xlsx-DMPK_gapmer-Symbol
Genes (37): B3GALT4 BATF2 C11orf71 CCL2 CH25H CLDN11 CXCL10 CXCL11 CYP2E1 DMPK EML6 ERVW-1 GBP5 GPR17 H1-2 H2BC5 HOXB5 IGFL3 ITGAM LIMS4 MARCHF10 MISP MUC20 MYLIP MYMX NPIPA2 NPIPB6 PIM1 PROZ PRR19 RASL11A RSAD2 SCG5 TCHH TMEM119 TULP2 ZDHHC11

Column: mmc3.xlsx-Control_blocking-Symbol
Genes (416): ABCC9 ACSM5 ADAM32 ADAM8 ADM2 ADPRHL1 AGAP5 AGAP6 AGER AGRN AKR1C1 AKR1C2 AMZ1 ANGPT4 ANKDD1A ANKHD1 AOC3 APOBEC3D APOE APOL1 APOL3 APOL6 ARC ARHGAP4 ASAH2B ASTN2 ATAD3B ATF3 ATP1A2 ATP1A3 ATP2A3 ATP9B AURKC AVIL BAIAP2L1 BAMBI BATF2 BBC3 BIRC3 BST2 BTN3A1 C10orf143 C11orf96 C14orf39 C19orf18 C1QTNF12 C1S C21orf58 C3orf62 C8G C8orf44-SGK3 C8orf58 CACNA1C CAMKK1 CAPN3 CARMIL2 CCDC116 CCDC146 CCDC17 CCL2 CD79A CEACAM19 CEBPG CEL CENPM CENPS CETP CFAP141 CFAP251 CFAP70 CFB CH25H CHAC1 CHD2 CHRNA10 CHRNE CILP2 CLDN11 CLMB CMPK2 CNTF COL16A1 COL28A1 COL7A1 CPNE7 CRABP2 CRISPLD2 CSF2 CSF3 CTSK CUZD1 CXCL3 CXCL8 CYP2E1 CYP4V2 DBNDD2 DDIT3 DDO DDX60 DDX60L DGKI DHX58 DNAH1 DNAI3 DNASE1L2 DNHD1 DPP4 DTX3L EID3 EIF2AK2 ELAVL2 ELMO3 EPB41L4A EPHX3 EPSTI1 F13A1 FAAH FAM184B FAM228B FAM43A FAM78A FAM86B1 FBXO32 FBXO39 FBXO6 FBXW10 FBXW10B FGF18 FLACC1 FOS FOXD4 FOXD4L1 GADD45G GARIN1A GBP1 GCNA GDF15 GET1-SH3BGR GFUS GJC2 GLDC GMPR GP1BB GPR75 H2AC18 H2AC19 H2AC6 H2BC21 H4C12 HAPLN3 HECW2 HELZ2 HERC5 HERC6 HES4 HEY1 HLA-F HMOX1 HOXA2 HSF2BP HSPBAP1 IFI27 IFI35 IFI44 IFI44L IFI6 IFIH1 IFIT1 IFIT2 IFIT3 IFITM1 IFITM3 IFNB1 IFNE IFRD1 IGFBP5 IL15RA IL20RB IL23A INSC IQCN IRAK2 IRF7 IRF9 ISG15 ISG20 ITGAM ITIH4 ITPKA JPH3 JUNB KCNJ15 KCNN3 KIF20A KLF4 KLHL23 KLK14 LAMC2 LAT LAT2 LGALS4 LIME1 LOC110384692 LRRC37A2 LRRC37A3 LRRC37B LRRC66 LRSAM1 LURAP1L LY6E MAB21L3 MAP3K9 MC1R MCTP1 MEF2B MEST MICAL2 MISO1 MROH7 MSC MSS51 MUC20 MX1 MX2 MXD3 MYH3 MYH7B MYLIP N4BP2L1 NANOS3 NAPRT NBPF10 NBPF12 NBPF14 NBPF19 NBPF20 NBPF26 NCOA7 NEIL1 NEURL1B NIBAN1 NLRC5 NMB NME1-NME2 NMI NPFF NPIPA1 NPIPA2 NPIPA3 NPIPA5 NPIPA8 NPIPB11 NPIPB12 NPIPB13 NPIPB15 NPIPB2 NPIPB3 NPIPB4 NPIPB5 NPIPB6 NR1D1 NRGN OAS1 OAS2 OAS3 OASL OVCH1 PARP10 PARP12 PARP14 PARP15 PARP9 PCDHGB3 PCF11 PDZK1 PEDS1-UBE2V1 PIGN PIWIL4 PLAC8L1 PLD6 PLEKHF1 PLEKHG3 PLSCR1 PMAIP1 PNPT1 PPIL6 PPP1R15A PRELID3A PRR4 PSMB8 PSMB9 PTCH2 PTCHD4 PTX3 PYGM QRICH2 RAD52 RAPGEFL1 RASD1 RASL11A REC8 REP15 RFX7 RGPD2 RGS17 RGS20 RIGI RILP RIPOR2 RND3 RNF112 RNF213 RRAD RSAD2 RTP4 S100A2 SAMD9 SAMD9L SAMHD1 SAXO4 SCG2 SCHIP1 SCO2 SCUBE2 SDCBP2 SECTM1 SELPLG SESN2 SETDB2 SHFL SLC15A3 SLC22A1 SLC22A14 SLC22A15 SLC22A4 SLC2A5 SLC4A5 SLFN5 SNAI1 SORBS1 SP100 SP110 SPACDR SPC24 SPON1 SPX STAT1 STAT2 STPG4 STXBP2 SULT1A4 SYNE1 SYT7 TAC3 TACR2 TAP1 TAP2 TBC1D3L TCHH TDRD7 TEK TEX29 THBD THEMIS2 TIPE3 TLCD2 TLR3 TMEM212 TMEM88 TMPRSS2 TMSB15A TNC TNFAIP3 TNFSF13B TRANK1 TREX1 TRIB1 TRIB3 TRIM14 TRIM21 TRIM22 TRIM34 TRIM69 TRIM74 TRPV1 TSC22D3 TSLP TSSK6 TTC39A TUBA8 TYMP UBA7 UBE2L6 UCP2 UCP3 UNC5B URGCP-MRPS24 USP18 USP53 VAMP7 VDR VSNL1 VSTM2L VWCE VXN XAF1 XIRP2 YJEFN3 YY2 ZC3H8 ZCCHC2 ZDHHC11 ZNF235 ZNF432 ZNF66 ZNF69

Column: mmc3.xlsx-Control_gapmer-Symbol
Genes (1030): ABCC9 ABTB2 ACO1 ACRBP ACSM5 ACTMAP ADAM32 ADAM8 ADAMTS6 ADGRE2 ADGRG1 ADHFE1 ADM2 ADPRHL1 ADRA2A ADTRP AGAP4 AGAP5 AGAP6 AGAP9 AGBL2 AGER AGRN AHRR AKR1C1 AKR1C2 ALG1L2 ALOX5AP AMIGO3 AMPH AMZ1 ANGPT4 ANK1 ANKDD1A ANKHD1 ANKRD24 ANKRD30B ANLN ANXA2R ANXA9 AOC3 APOBEC3D APOBEC3G APOE APOL1 APOL2 APOL3 APOL6 AQP1 ARC ARHGAP4 ARHGAP45 ARL4C ARL4D ARMC12 ARRDC3 ASAH2B ASF1B ASGR1 ASPM ASTN2 ATAD3B ATF3 ATP1A2 ATP1B2 ATP2A1 ATP2A3 ATP9B ATXN7L1 AURKB AURKC AVIL AVPI1 BAIAP2L1 BAIAP2L2 BAMBI BATF2 BBC3 BCL2L11 BCL3 BEST1 BEST3 BIRC3 BIRC5 BMP4 BMP8A BOLA2B BST2 BTN3A1 BUB1 BUB1B C10orf143 C11orf52 C11orf71 C11orf91 C11orf96 C12orf57 C14orf39 C17orf107 C18orf54 C1QTNF1 C1QTNF12 C1R C1S C1orf162 C21orf58 C3orf62 C4orf33 C8G C8orf44-SGK3 C8orf58 C9 CA9 CACNB1 CADPS CAMK2N2 CAPG CAPN3 CARD6 CARD9 CARMIL2 CASP10 CASQ1 CBLN3 CBX4 CCDC121 CCDC146 CCDC17 CCDC57 CCL2 CCL5 CCNA2 CCNL1 CCNP CCRL2 CD248 CD274 CD68 CD72 CD79A CD83 CDA CDCA3 CDCA7 CDK1 CDK3 CDKL3 CDKL4 CDKN1A CDKN1C CDKN2B CDNF CDO1 CDT1 CEACAM19 CEBPA CEBPB CEBPD CEBPG CEL CELF6 CELSR3 CENPA CENPF CENPM CENPS CENPU CEP55 CES3 CETP CFAP210 CFAP251 CFAP45 CFAP68 CFAP70 CFB CFLAR CGB5 CGB7 CGB8 CH25H CHAC1 CHD2 CHRNA10 CHST11 CIDEC CILP2 CKAP2L CLCN2 CLCN6 CLDN1 CLDN11 CLDN15 CLDN6 CLK4 CLSTN3 CLU CMPK2 CNIH3 CNTF COL11A2 COL16A1 COL28A1 COL7A1 COXFA4L2 CPEB2 CPEB4 CPLX4 CPNE7 CPT1B CRABP2 CRACR2B CREBRF CRISPLD2 CSF1R CSF2 CSF3 CTH CTRL CTSK CTSS CUBN CUZD1 CXCL10 CXCL11 CXCL3 CXCL8 CYB561 CYP2E1 CYP4V2 CYSRT1 DAW1 DBH DBP DDIT3 DDO DDX60 DDX60L DEPDC1 DEPDC1B DGKI DGUOK DHDDS DHFR DHRS11 DHRS12 DHRS2 DHX58 DLGAP5 DLL1 DLL4 DLX2 DMBT1 DMRTA1 DNAH1 DNAI3 DNASE1L2 DNHD1 DOCK3 DPP4 DRC3 DTX3L DUSP5 DYRK1B E2F8 EAF2 EEIG1 EFNB1 EGLN3 EGR2 EID3 EIF2AK2 ELMO3 EML6 EPAS1 EPB41L4A EPHB2 EPHB3 EPHX3 EPPK1 EPSTI1 ERN1 ERO1B ESAM ESCO2 ESM1 ESPNL ETV7 F13A1 FAAH FAM111B FAM117A FAM171A2 FAM174C FAM184B FAM222A FAM228B FAM43A FAM53A FAM86B1 FBXO32 FBXO39 FBXO6 FBXW10B FGF18 FGFR3 FLACC1 FLT3LG FLVCR2 FOS FOSB FOXC1 FOXD4 FOXD4L1 FOXL1 FPR1 FRAT2 FSD1L G0S2 GABRE GADD45A GADD45G GARIN1A GARIN4 GAS1 GATA2 GBP1 GBP5 GCNA GDF15 GDF9 GDNF GDPD3 GEM GINS2 GJC2 GLDC GLIPR1L2 GMPR GP1BB GP5 GPBAR1 GPR17 GPR39 GPR68 GPR75 GPRASP2 GRIK5 H2AC6 H2AJ H2BC18 H2BC21 H3-7 H4C12 HAPLN3 HAS1 HAS3 HBEGF HCST HECW2 HELZ2 HERC5 HERC6 HES1 HES4 HES7 HEY1 HLA-DMA HLA-F HLX HMOX1 HOXA2 HOXA5 HOXB5 HOXC5 HRCT1 HSD17B14 HSF2BP HSFX1 HSPA1L HSPA2 HSPB7 HSPB8 HYAL1 ICAM1 IDH2 IER2 IER5L IFI16 IFI27 IFI30 IFI35 IFI44 IFI44L IFI6 IFIH1 IFIT1 IFIT2 IFIT3 IFIT5 IFITM1 IFITM10 IFITM2 IFITM3 IFNB1 IFNE IFRD1 IGFL2 IGFL3 IL12A IL15 IL15RA IL18BP IL1R2 IL20RB IL23A IL24 IL6 INCENP INSC INTS6 INTS6L IQCN IQGAP2 IQGAP3 IRAK2 IRF1 IRF2 IRF7 IRF9 ISG15 ISG20 ITGAM ITIH4 ITPKA ITPR1 JADE2 JAG2 JMJD7-PLA2G4B JUNB KCNAB3 KCND1 KCNG1 KCNJ15 KCNMB3 KCNN3 KCNQ4 KDM6A KHDC1 KIAA1217 KICS2 KIF14 KIF20A KLC4 KLF4 KLHL21 KLHL23 KLHL26 KLHL3 KLK14 KLLN KLRD1 KNL1 KRT18 KRT7 KRT8 KRT86 KRTAP2-1 KRTCAP3 L2HGDH LAMA3 LAMB3 LAMC2 LAP3 LAT LAT2 LBHD1 LCAT LDLRAD2 LGALS4 LGALS9 LGR4 LIG1 LIME1 LIMS4 LMNB1 LMO2 LNP1 LOC110384692 LPAR2 LPAR6 LRRC37A2 LRRC37A3 LRRC37B LRRC66 LRRN4CL LRSAM1 LSMEM1 LTA LTB4R LURAP1L LY6E MAB21L3 MAD2L1 MAFB MAGI2 MAOA MAP1LC3B2 MAP3K14 MAP3K8 MAP3K9 MARCHF10 MAST4 MC1R MCC MCTP1 MEF2B MEST MICAL2 MICOS10-NBL1 MISO1 MISP MKI67 MKNK2 MLKL MMP25 MND1 MOB3C MOV10 MRC1 MROH7 MS4A4E MSC MSS51 MST1 MSX1 MT1M MTHFR MUC20 MUSTN1 MX1 MX2 MXD1 MXD3 MYBL2 MYD88 MYEOV MYH1 MYH2 MYH3 MYH7B MYL5 MYLIP MYLK2 MYOM2 MYOT MYOZ2 MYZAP N4BP2L1 NABP1 NANOS3 NAPRT NBEAL2 NBPF10 NBPF11 NBPF12 NBPF14 NBPF19 NBPF20 NBPF26 NCAPG NCAPG2 NCOA7 NCR3LG1 NDNF NDUFAF6 NDUFC2-KCTD14 NECTIN1 NEFM NEIL1 NEIL3 NEK10 NEURL1B NFKB2 NFKBIA NFKBIE NFKBIL1 NFXL1 NKX3-1 NLRC5 NMB NME9 NMI NPFF NPIPA1 NPIPA2 NPIPA3 NPIPA5 NPIPA8 NPIPB11 NPIPB12 NPIPB13 NPIPB15 NPIPB2 NPIPB3 NPIPB4 NPIPB5 NPIPB6 NPTX1 NR1D1 NR4A2 NR4A3 NRGN NUAK2 NUDT17 NUPR1 NUSAP1 NUTM2B OAS1 OAS2 OAS3 OASL OAZ3 ODF2L ORC4 OSR2 OTOA OVCH1 OVGP1 PADI1 PARN PARP10 PARP12 PARP14 PARP15 PARP9 PATL2 PCDH19 PCDH9 PCDHGA6 PCDHGA7 PCDHGB3 PCF11 PCNX2 PCSK5 PDE6G PDK3 PDK4 PDZRN3 PEAR1 PEDS1-UBE2V1 PER1 PHF11 PHKA1 PHLDA1 PHLDA2 PHYHD1 PIGN PIK3AP1 PIMREG PIPOX PITX3 PJVK PKN2 PKP1 PKP3 PLA2G4C PLA2G6 PLAAT4 PLAC1 PLAC8L1 PLB1 PLCD4 PLD6 PLEKHA4 PLEKHF1 PLEKHG3 PLEKHG7 PLPP2 PLSCR1 PLXNC1 PMAIP1 PML PNPT1 POLE2 POU2F2 POU3F1 POU3F2 PPM1K PPP1R13B PPP1R15A PPP4R3B PRELID3A PRICKLE1 PROCA1 PROZ PRR19 PRR4 PRRT1 PRX PSCA PSG1 PSG2 PSG7 PSMB8 PSMB9 PTBP2 PTCH2 PTCHD4 PTK2B PTK6 PTPN22 PTPN6 PTPRH PTPRQ PTPRR PYDC5 PYGM QRFP QRICH2 RAB3IL1 RAD52 RAET1G RAPGEFL1 RASD1 RASGRP3 RASL11A RASSF5 RBM43 RBP5 RDH10 REC8 RELB RENBP REP15 RFX7 RGS17 RGS2 RGS20 RHBDF2 RHOB RIGI RILP RIPOR2 RIPOR3 RND1 RND3 RNF182 RNF19B RNF213 RRAD RRM2 RSAD2 RSPH10B2 RTKN2 RTL5 RTP4 RUNDC3B RUNX1T1 S100A14 S100A2 S100A3 S100A5 SALL2 SAMD9 SAMD9L SAMHD1 SAP25 SAPCD2 SAXO4 SCARA3 SCG2 SCNN1A SCNN1D SCO2 SCUBE2 SDCBP2 SDSL SECTM1 SELPLG SEMA3B SEMA4A SERINC4 SERPINF2 SESN2 SETDB2 SGK1 SGO2 SH2D6 SH3BGRL2 SHCBP1 SHFL SHMT1 SIPA1L2 SLC13A4 SLC15A3 SLC16A4 SLC18B1 SLC1A3 SLC22A1 SLC22A14 SLC22A15 SLC22A4 SLC22A5 SLC25A25 SLC25A28 SLC25A34 SLC25A45 SLC2A5 SLC35G5 SLC37A2 SLC4A11 SLC4A5 SLC4A8 SLC5A11 SLC7A7 SLC9A8 SLC9A9 SLFN5 SLIT2 SLX1A SLX1B SMARCA1 SMO SMOX SMPD3 SNAI1 SNAPC4 SOCS1 SORBS1 SORCS2 SOX15 SOX9 SP100 SP110 SP140 SPACDR SPC24 SPHK1 SPOCK2 SPON1 SPSB2 SPX SRRM2 SRRM5 SSUH2 ST14 STAC3 STARD5 STAT1 STAT2 STON1 STPG4 STX11 STX1A STX3 STXBP2 SULT1A4 SYBU SYNE1 SYNGAP1 SYNM SYT7 SYTL3 SZT2 TAC3 TACC3 TACR2 TAMALIN TAP1 TAP2 TAPBPL TBC1D3L TBC1D8 TBKBP1 TBX2 TBX3 TBXAS1 TCEANC TCHH TCIM TDRD7 TEK TENT5A TENT5C TEP1 TEX14 TEX29 TFAP2E TGFB3 THAP2 THAP9 THBD THEMIS2 THOC6 THRB THUMPD2 TIGD1 TK1 TLCD1 TLCD2 TLR3 TMC7 TMEM119 TMEM144 TMEM212 TMEM217 TMEM236 TMEM255A TMEM265 TMEM62 TMEM88 TMPRSS2 TMSB15A TNC TNFAIP3 TNFRSF21 TNFSF12-TNFSF13 TNFSF13B TNFSF9 TNNC2 TNNI2 TOP2A TOX TPRN TRAF1 TRAF3IP2 TRANK1 TREX1 TRIB1 TRIB3 TRIM14 TRIM21 TRIM22 TRIM25 TRIM34 TRIM5 TRIM52 TRIM54 TRIM66 TRIM69 TRIM74 TRPV1 TSC22D3 TSLP TSSK4 TSSK6 TTC28 TTC32 TTC39A TTK TUBA8 TUFT1 TULP2 TVP23C-CDRT4 TYMP TYMS TYW1B UBA7 UBE2L6 UBQLNL UCN2 UCP3 UFSP1 ULBP1 UNC13D UNC5B UPP1 URGCP-MRPS24 USP18 USP53 UTS2R VCPKMT VDR VILL VSIG10L VSTM2L VWCE VXN WASHC1 WDR74 WNT2B XAF1 XIRP2 YJEFN3 ZBTB42 ZBTB49 ZC3H12A ZC3HAV1 ZCCHC2 ZDHHC11 ZMYM5 ZNF10 ZNF235 ZNF30 ZNF335 ZNF366 ZNF367 ZNF385A ZNF408 ZNF425 ZNF432 ZNF442 ZNF461 ZNF462 ZNF471 ZNF491 ZNF503 ZNF547 ZNF572 ZNF578 ZNF582 ZNF597 ZNF610 ZNF66 ZNF69 ZNF705G ZNF730 ZNF75A ZNF782 ZNF79 ZNF793 ZNF804A ZNF844 ZNF846 ZNFX1 ZNG1F ZSWIM3 ZSWIM4 ZWINT

Column: mmc3.xlsx-C25_unaffected_control-Symbol
Genes (798): ABCC4 ABCC5 ABI3BP ABLIM2 ABTB2 ACAN ACCS ACSL1 ACSS3 ACTA2 ACTRT3 ADAMTS14 ADAMTS5 ADCY8 ADGRG2 ADM ADRA1D ADRB2 AEBP1 AGAP9 AGTR1 AHRR AKR1C1 AKR1C3 ALDH1A1 ALOX5AP AMOT ANGPTL2 ANKRD30B ANO4 AP1G2 APCDD1 APOBEC3G APOE AREG ARHGAP11B ARHGAP28 ARHGEF25 ARHGEF26 ARMCX4 ARNT2 ARRDC4 ARSG ARSL ASS1 ATF3 ATF6B ATF7IP2 ATP1A3 ATP2A3 ATP2B4 ATP7B ATRNL1 AZIN2 BACE2 BAIAP3 BCAR3 BCAT1 BEND5 BEX1 BEX4 BHLHE41 BID BIN1 BMF BMP4 BMP8B BMPER BST2 BTN3A2 BTN3A3 C10orf67 C12orf75 C19orf33 C2orf72 C5orf46 C6orf15 CA12 CA9 CABP1 CABP4 CALCRL CAMK2N2 CAPG CBX2 CCDC102B CCDC122 CCDC184 CCDC74A CCDC74B CCL28 CCND2 CD24 CD248 CD4 CDCP1 CDH11 CDH8 CDK11A CDK15 CDK18 CDK4 CDKN2A CDKN2B CDON CDYL2 CEBPD CEMIP CFAP299 CFAP96 CGB8 CHD7 CHST15 CHSY3 CIART CLDN11 CLEC3B CLIC3 CMKLR1 CNKSR3 CNTNAP2 COL11A1 COL15A1 COL16A1 COL25A1 COL4A5 COL6A3 COLGALT2 COPG2 CORO6 COX6A2 COX7A1 CPA4 CPE CPM CPNE8 CPZ CRIP1 CRISPLD2 CRLF1 CRYBB2 CSDC2 CSF1R CSPG4 CST6 CTSC CTSF CTSV CXCL12 CXCL16 CYBA CYBRD1 CYP26B1 CYP27A1 CYSTM1 CYYR1 DAPK1 DBNDD2 DCN DDIT4 DDX3Y DDX60 DECR2 DEPP1 DHCR24 DHRS11 DHRS3 DHX58 DIRAS1 DKK1 DKK3 DNAJC12 DNAJC15 DNLZ DOK5 DPP4 DPY19L2 DPYSL3 DPYSL4 DRC8 DTX3 DTX3L DYSF E2F5 EBP ECHDC2 ECSCR ECSIT EFEMP1 EFNA3 EFNB2 EFS EGFLAM EIF1AY EIF3C ELAPOR2 EMC1 EMILIN1 EML4 ENO3 ENPEP EPS8L2 ESM1 EVA1A EVA1C EYA2 EYA4 F10 F11R F2RL2 F3 FABP3 FAM13C FAM167A FAM169A FAM180A FAM241B FAM43A FAR2 FBLIM1 FBLN1 FBLN5 FBN2 FBXO32 FBXO44 FBXW8 FCER1G FEZ1 FGF11 FGF5 FGF7 FGFR4 FGFRL1 FGL2 FHL1 FIBCD1 FILIP1L FITM1 FKBP11 FKBPL FLI1 FLRT2 FMNL2 FMOD FN1 FN3K FNDC4 FNDC5 FOXL1 FPR1 FRMD3 FUCA1 FXYD6 FZD6 GABRA3 GART GAS1 GASK1B GBP3 GCA GCNT1 GGT1 GGT5 GIPC2 GJD3 GP1BB GPC4 GPC6 GPNMB GPR155 GPR160 GPRASP2 GPSM3 GPT2 GREB1L GRIA1 GRIK2 GSTM1 GSTM2 GSTM3 GSTT1 GSTT2 GUCY1B1 GXYLT2 HAPLN1 HAS1 HAS2 HCLS1 HCN2 HELZ2 HENMT1 HERC6 HES4 HHIP HIC1 HLA-C HMOX1 HOXA11 HOXA13 HOXA5 HOXB13 HOXB8 HOXB9 HOXC8 HOXD8 HRCT1 HSD17B2 HSPB7 HSPB8 HTRA1 ICAM5 IER3 IFI27 IFI35 IFI44 IFI44L IFI6 IFIH1 IFIT1 IFIT2 IFIT3 IFITM1 IGFBP1 IGFBP3 IGFBP5 IGFBPL1 IHO1 IL11 IL17RE IL32 INHBA INHBB INSIG2 INSYN2B IRAK3 IRF7 IRF9 ISG15 ISLR ISYNA1 ITGB2 ITGB4 JAG2 JAM2 KAZALD1 KCNB1 KCNG1 KCNJ15 KCNJ8 KCNQ5 KCTD16 KDM5D KIAA1217 KLHDC8B KLHL30 KRABD1 KRT34 KRT80 LACTB2 LDAF1 LGALS9C LIAT1 LIMCH1 LIN7A LITAF LMCD1 LMO3 LOC102724594 LOC389831 LOX LOXL2 LPCAT4 LRIG3 LRP5 LRRC1 LRRC37A3 LRRC75A LTB4R LTBP1 LTBP3 LURAP1 LY6E LY6K LYN MAB21L1 MAGED4 MAN1A1 MANBA MANSC1 MAOA MAP1LC3B2 MAP3K13 MAP9 MAPK11 MAPK8IP1 MAPRE3 MARCHF1 MARCHF9 MARK1 MATN2 MCAM MCEE MCTP1 MDC1 MEDAG MEIS2 MEST MFAP2 MFAP3L MGST1 MID1 MILR1 MLKL MPP2 MRPL23 MSC MT1E MT1M MTSS1 MX1 MX2 MXRA5 MYCL MYL3 MYO7B MYOCD MYOD1 MYRF NACAD NANS NAP1L3 NAPRT NBPF26 NDNF NDP NDRG1 NDRG4 NEFM NFASC NFATC1 NFATC4 NFE2L3 NFIB NGF NHERF1 NHLRC1 NIM1K NKX6-1 NMRAL1 NOTUM NPIPA2 NPIPB15 NPR3 NRCAM NRN1 NRXN3 NT5E NTF3 NUDT14 OAS1 OAS2 OASL OCIAD2 OLAH OLFM1 OLFML2B OMA1 OPLAH OSBPL10 OSR1 OTUD1 OXTR P2RX6 P2RY6 P3H2 PACSIN3 PADI1 PADI2 PALMD PAQR5 PARM1 PARN PARP9 PCCA PCDH10 PCDH19 PCDHB13 PCDHB9 PCDHGA1 PCDHGA10 PCDHGA11 PCDHGA12 PCDHGA2 PCDHGA3 PCDHGA4 PCDHGA5 PCDHGA7 PCDHGA9 PCDHGB1 PCDHGB2 PCDHGB5 PCDHGB7 PCDHGC5 PCLO PCSK9 PDE4C PDE7B PDK4 PGM2L1 PGM5 PHACTR1 PHKA1 PHLDA2 PHYHD1 PICK1 PID1 PIGH PIK3IP1 PIP4K2C PITX2 PKP1 PKP2 PLA2G6 PLA2R1 PLAT PLCE1 PLEKHA6 PLS3 PLSCR1 PLXNB3 PLXND1 PNMA2 PNPLA4 PODXL2 POLR1G POLR2J3 POPDC3 POSTN PPARG PPP1R13B PPP1R13L PPP2R2B PPP2R3B PPP2R5B PRELID2 PRICKLE1 PRKAA2 PRKG1 PROB1 PROSER2 PRR7 PRRX2 PSG1 PSMB9 PSORS1C1 PSTPIP1 PTER PTGDS PTGER2 PTGES PTGS1 PTH1R PTK2B PTPN22 PTPRQ PURG PXMP2 PYCARD QDPR QPRT RAB3A RALGDS RANBP17 RARRES2 RASA4B RASD2 RBFOX1 REC8 REEP2 REEP6 RERG RFLNA RGL1 RGL3 RGMB RGS11 RGS17 RGS2 RIGI RILPL2 RIN3 RMI2 RNASE4 RNF150 RNF182 RNF208 RNF5 ROS1 RPP21 RPS4Y1 RPS6KA2 RRAD RSPO4 RTN1 RUNDC3B RUNX3 S100A4 SAA1 SAMD12 SAMD9L SAXO2 SC5D SCARA3 SCN9A SCUBE3 SDC2 SECTM1 SEL1L3 SEMA5A SERHL2 SERINC2 SERPINA9 SERPINE1 SERPINF1 SERPING1 SETD6 SETD9 SEZ6L2 SFXN2 SGCE SH2D4A SH3BP5 SHANK1 SHD SHISA9 SHISAL1 SHOX2 SIGIRR SIGLEC15 SIK1 SIPA1L2 SIRPB1 SLC14A1 SLC16A4 SLC16A5 SLC17A9 SLC1A1 SLC1A3 SLC26A4 SLC29A4 SLC35E2B SLC35F2 SLC38A1 SLC38A4 SLC46A3 SLC4A11 SLC4A4 SLC8A3 SLC9A3 SLCO3A1 SLFN11 SMCO4 SMN1 SMN2 SOCS2 SORBS1 SORCS2 SOX4 SPAAR SPAG4 SPANXN3 SPATA18 SPECC1 SPESP1 SPOCK1 SPON2 SPTLC3 SQOR SSPN SSTR1 ST8SIA2 STAC3 STAP2 STC1 STK26 STMN2 STMN3 STS STYK1 SULT1A1 SVEP1 SYNGR1 SYPL2 SYTL2 TAFA5 TAP1 TBC1D3F TBC1D3G TBC1D8 TBX1 TCN2 TEK TENM3 TENT5B TES TF TGFA TGFB2 TGFBR3L THBD THBS2 THEM6 THNSL2 TIMP3 TIMP4 TM6SF2 TMEFF2 TMEM108 TMEM144 TMEM164 TMEM25 TMT1A TNC TNFAIP3 TNFRSF19 TNFRSF1B TNNC1 TNNI1 TNNT1 TNNT2 TNS1 TOX TOX2 TPCN1 TRABD2A TRIM14 TRIM2 TRIM36 TRIM39-RPP21 TRIM47 TRPV1 TRPV4 TSTD1 TUB TUBB2B TUSC3 TWIST1 TWIST2 TYW1B UCHL1 UNC5B UPK3BL1 URGCP-MRPS24 USP18 USP2 USP9Y UTY VAMP7 VAMP8 VASH2 VEGFC VPS37D VSNL1 VSTM4 VWA5A WASF3 WDR46 WDR81 XAF1 XYLT1 ZDHHC14 ZFAND2A ZFP3 ZFP82 ZFY ZIC1 ZNF135 ZNF385D ZNF415 ZNF418 ZNF469 ZNF486 ZNF492 ZNF506 ZNF521 ZNF528 ZNF575 ZNF608 ZNF626 ZNF660 ZNF664-RFLNA ZNF681 ZNF718 ZNF772 ZNF853 ZNF888 ZPLD1 ZSWIM5
